Gene lists read by software from the paper's tables and supplementary files (Rummagene). Names were converted to human gene symbols, whatever the organism studied; row order is not kept.

Genes (5): AKR1B1, CKB, PDE5A, PLOD1, PYGB
Column: 12935_2020_Article_1627.nxml--Gene_name
Caption: By performing univariate Cox regression analysis on 2**3**  Multivariate Cox regression analysis for OS of five MAGs in BCPLOD1CKBPYGBAKR1B1PDE5A

Genes (23): AKR1B1, ALDH1B1, ALDH2, CA2, CKB, CKM, GGCT, MAOB, NME1, PAFAH1B3, PAICS, PCK2, PDE5A, PLA2G2A, PLCD4, PLOD1, PLPP3, PTGS1, PYGB, PYGM, SETD7, SHMT2, TYMP
Column: 12935_2020_1627_MOESM2_ESM.docx-0-Gene_name
Caption: process outlined in Additional file 1. The result showed that the protein levels of **2**  Additional file 2: Table S1. The differences in the protein levels of MAGs between BC samples and normal samples

Paper: PMC7643334
